Paper: PMC10573629
Gene lists read by software from the paper's tables and supplementary files (Rummagene). Names were converted to human gene symbols, whatever the organism studied; row order is not kept.

Column: ijms-24-14943.nxml--Gene
Caption: technology (Roche Diagnostics, Mannheim, Germany) while using specific sets of primers, as listed in **Table 1**  Primer sequences for quantitative real-time PCRATGLβ-actinCD137FASNFHL2GAPDHHSLMAGLMCP-1NPYPLIN1SCD-1UCP1
Genes (11): MGLL, UCP1, FASN, CCL2, PNPLA2, NPY, LIPE, PLIN1, FHL2, GAPDH, TNFRSF9
